Paper: PMC5804543
Gene lists read by software from the paper's tables and supplementary files (Rummagene). Names were converted to human gene symbols, whatever the organism studied; row order is not kept.

Column: dvx003.nxml--Gene
Caption: any exposure above the median and subjects with one, two or three high exposures (**Table 4A**)  Effects of multiple OP exposures on sperm DNA methylationComparison to “no” exposure1 versus 0OR (95% CI)GRB10H19IGF2MEG3MEG3IGNDNNNATPEG1/MESTPEG3PLAGL1SGCESNRPN
Genes (8): GRB10 IGF2 NDN NNAT PEG3 PLAGL1 SGCE SNRPN
